Paper: PMC7484929
Source: Rummagene, which extracts columns of genes from supplementary tables. Genes are given as human symbols even where the study used another organism, and not in the table's order.

Column: 40246_2020_Article_280.nxml--Gene
Caption: included studies, though hypothesis testing in genetic association studies implies multiple testing (see Table **3**)  Significant data points ordered by gene and by variant, according to the positive signals of association found across studies (not significant data points were omitted). Sample size and effect size were reported as abstracted from the source article. Genes and HLA loci were listed separatelyACEAPOECCL5CD14CD209 (DC-SIGN)CLEC4M (L-SIGN)combined CD209 and ICAM3FcγRIIAFGL2ICAM3IFITM3IFN-γIL18IL1AMBLMxAOAS-1RelBTNF-αHLA-Cw,HLA-BHLA-CHLA-CwHLA-DRB1
Genes (9): ACE, ACE2, CD209, FCER2, HLA-A, HLA-B, MBL2, MX1, TLR4

Column: 40246_2020_Article_280.nxml--Gene_locus
Genes (14): ACE, APOE, CCL5, CD14, FGL2, HLA-B, HLA-C, HLA-DRB1, ICAM3, IFITM3, IL18, IL1A, MBL2, MX1
